Paper: PMC6804435
Gene lists read by software from the paper's tables and supplementary files (Rummagene). Names were converted to human gene symbols, whatever the organism studied; row order is not kept.

Column: Table_2.xlsx-Sheet1-test_id; Table_2.xlsx-Sheet1-gene_id
Caption: A total of 143 genes were differentially expressed following RPS10P2-AS1 over-expression (p < 0.05, **Supplementary Table 2**)  List of 143 genes with significant changes (P < 0.05) in expression following over-expression of RPS10P2-AS1 in ReNcell CX cells  Click here for additional data file
Genes (120): CHAC1, NKD2, ITPKB, MELTF, NLGN2, FOXI3, STX3, COL6A2, HMOX1, DPP4, RIGI, TMEM47, SCAND3, ASNS, TCF7L2, ATP1A2, PLP2, STMN1, TACC2, RIOK3, LDLRAD3, S100A10, PLD1, INTU, MUC1, ARL4C, CEBPB, ACHE, ATP1A1, NDRG2, TAGLN2, TUBE1, MCEE, LDOC1, SV2A, IFIT5, CRABP2, MYORG, BARD1, MYBL2, ATF3, PMAIP1, PDLIM1, MX1, CASTOR2, CA2, TBC1D4, PHLDB1, ARRDC4, IFIT1, PNPT1, CLSTN3, FKBP5, RGPD5, SAMD9, AEN, LTBP4, COL5A1, HSPB1, ATP13A4, PLA2G4C, CEP131, LDHA, SLC3A2, IFI6, GNG7, KLF10, GPAT3, RNF144A, SCARB1, IFI44, SLC7A11, GADD45B, ARSI, MYO15B, TEX101, ADGRE5, DSEL, MTMR12, TMEM164, ITPRIP, BRPF3, PPP1R15A, GKAP1, ZNF865, GRB14, MAP6D1, HCFC2, ACTR2, PTGES3, CTSZ, CALCOCO2, SETD1B, ANP32B, SLC6A6, NATD1, TRAPPC8, RGMA, IFI44L, CEBPG, ARHGEF19, GABBR1, RDH13, SALL3, RPLP1, RPS16, UBA1, RAB13, FOXO1, GSPT2, FAM174B, RUNX1T1, LLGL2, CDCP1, ISG15, C1orf226, ARAP3, ALDH3A1, OPHN1, SEMA4D

Column: Table_2.xlsx-Sheet1-gene
Genes (119): ARHGEF19, MAP6D1, SLC3A2, OPHN1, ASNS, PMAIP1, RGPD5, SAMD9, RPS16, FOXO1, PLP2, INTU, NLGN2, ANP32B, PLD1, ISG15, MYORG, STMN1, PPP1R15A, S100A10, TAGLN2, RGMA, SCAND3, LDHA, NATD1, ADGRE5, IFIT5, ACHE, IFI6, PNPT1, TRAPPC8, NDRG2, PHLDB1, C1orf226, SV2A, CHAC1, RUNX1T1, KLF10, SCARB1, HCFC2, ATP13A4, STX3, CEBPB, RAB13, TUBE1, PTGES3, GADD45B, CLSTN3, COL5A1, GRB14, RPLP1, IFI44, GKAP1, TEX101, DPP4, NKD2, TBC1D4, TMEM47, HSPB1, SALL3, CRABP2, MUC1, ARSI, RDH13, AEN, MYBL2, CDCP1, TACC2, GABBR1, MCEE, LLGL2, ATP1A2, BRPF3, DSEL, LTBP4, IFI44L, CASTOR2, MELTF, SETD1B, ARL4C, FKBP5, ATP1A1, ITPKB, RIOK3, ITPRIP, SLC6A6, PLA2G4C, CALCOCO2, HMOX1, MTMR12, ACTR2, ARAP3, RIGI, CEP131, TCF7L2, ZNF865, MYO15B, LDOC1, MX1, UBA1, CEBPG, SLC7A11, GNG7, COL6A2, PDLIM1, FAM174B, FOXI3, TMEM164, GSPT2, ARRDC4, LDLRAD3, CTSZ, SEMA4D, ATF3, CA2, IFIT1, BARD1, RNF144A, ALDH3A1
